Paper: PMC11019983
Source: Rummagene, which extracts columns of genes from supplementary tables. Genes are given as human symbols even where the study used another organism, and not in the table's order.

Column: hcg-17-e004416-s001.pdf-1-Unnamed_0
Genes (17): BAG3, DES, DPP6, DSP, KCNH2, KCNJ2, LMNA, MYBPC3, MYH7, PKP2, PLN, RBM20, RYR2, SCN5A, TNNT2, TPM1, TTN

Column: hcg-17-e004416-s001.pdf-2-Unnamed_0
Genes (12): BAG3, DES, DPP6, DSP, KCNH2, KCNJ2, LMNA, MYBPC3, MYH7, MYL2, PKP2, PLN
